Paper: PMC10583561
Source: Rummagene, which extracts columns of genes from supplementary tables. Genes are given as human symbols even where the study used another organism, and not in the table's order.

Column: Table2.XLS-Table_S1-Unnamed_1
Caption: Click here for additional data file
Genes (306): HBP1 IL2RG XPA CSNK1E H2AX GSTA4 MTOR TGFB1 BCL2 TERF2 PTK2B ATF2 RGN UCP1 AKT1 MIF MAPK3 PIN1 EGF POLB HIC1 BAX IGF2 HDAC1 IGFBP2 NFKB1 MT-CO1 GHR BDNF MLH1 NCOR1 NFE2L1 SIRT7 C1QA APTX HSPA1B PPM1D NOG CLOCK PDPK1 CEBPA PCMT1 CACNA1A SPRTN TFDP1 RECQL4 PML TFAP2A ATP5PO RAD51 PCNA AGPAT2 AR CTF1 POU1F1 SSTR3 RB1 EIF5A2 EGR1 ERCC6 CDK1 PSEN1 TBP HDAC3 TOP3B NUDT1 PIK3R1 MAX IKBKB HMGB2 ARHGAP1 PTPN11 GHRHR GSS BRCA2 SOD2 BSCL2 E2F1 PPARG POLG PRKCA DGAT1 LRP2 EP300 HSF1 TOP1 PIK3CB VCP ERCC3 GSR NFE2L2 HELLS GDF11 NBN EEF2 APOC3 PDGFRA EFEMP1 CEBPB MDM2 AGTR1 PARP1 LEPR ELN EGFR RPA1 HRAS PIK3CA CNR1 EPS8 EEF1A1 GH1 NRG1 MSRA RAE1 CCNA2 FEN1 A2M PPARGC1A DBN1 UBB UCHL1 PTGS2 BMI1 GSTP1 MED1 ERCC4 SIRT6 YWHAZ NCOR2 MT1E INSR SERPINE1 CISD2 EPOR PDGFB PON1 SHC1 INS TOP2B BRCA1 ZMPSTE24 LMNB1 PRKCD IL7R CDKN1A SUMO1 NGF GSK3B HSPA8 ERCC2 CTNNB1 CCN2 TAF1 DLL3 WRN BUB3 ERCC5 BAK1 HTT TPP2 TERF1 MAPK8 FOXO1 TXN POLD1 ESR1 VEGFA CREBBP RICTOR CDK7 SUN1 XRCC6 TERT ABL1 NR3C1 HDAC2 IGF1R KCNA3 MAP3K5 PCK1 STAT5B AIFM1 GPX1 ATR STAT5A IRS1 LEP PTEN ERBB2 FOXM1 FOXO4 FOS PDGFRB APEX1 PTPN1 FGF23 PLAU CDKN2A TP63 TP53BP1 PEX5 MYC FGFR1 UCP3 S100B SIRT1 TOP2A RELA CREB1 EEF1E1 PPP1CA STK11 TP53 BMAL1 HMGB1 HESX1 CDKN2B HOXB7 STAT3 XRCC5 SOD1 CHEK2 GSK3A SST ATM IL6 JUN PTK2 MXD1 BUB1B ERCC1 GRB2 TRPV1 NFKBIA SNCG IGFBP3 LMNA TRAP1 HTRA2 TNF SIN3A POLA1 PLCG2 COQ7 SDHC CDC42 IRS2 SP1 PMCH STUB1 CETP PROP1 MAPK14 GRN TP73 HSPA9 PRDX1 SIRT3 HSPA1A MXI1 GPX4 PPARA RAD52 GCLC KL UCP2 CAT IL7 FGF21 GCLM IL2 TCF3 ADCY5 SOCS2 APP RET UBE2I IGF1 HSP90AA1 JAK2 GTF2H2 MAPT NGFR SQSTM1 FOXO3 PRKDC ERCC8 JUND CLU EMD BLM PAPPA MAPK9 SLC13A1 HSPD1 GHRH FLT1 IFNB1 NFKB2 FAS PYCR1 APOE HIF1A HOXC4 DDIT3
